Gene lists read by software from the paper's tables and supplementary files (Rummagene). Names were converted to human gene symbols, whatever the organism studied; row order is not kept.

Genes (5): CRISP3, PRSS1, S100A4, SGMS1, TM4SF1
Column: 42003_2025_9001_MOESM1_ESM.pdf-1-Unnamed_0

Paper: PMC12630763
